Source: Rummagene, which extracts columns of genes from supplementary tables. Genes are given as human symbols even where the study used another organism, and not in the table's order.

Genes (22): ANKRD55, PTH1R, IL1B, LTBR, IRF1, LNPEP, RNF215, LURAP1L, IL19, SGF29, ADGRL2, PADI4, HBP1, IL2RB, NAA25, ZFP36L1, AHI1, FAS, STAT4, IL2RA, COG6, PTPN2
Column: genes-15-00513.nxml-Table_1-Gene_Position

Paper: PMC11049871
